Paper: PMC13702259
Gene lists read by software from the paper's tables and supplementary files (Rummagene). Names were converted to human gene symbols, whatever the organism studied; row order is not kept.

Column: v1.xml-Table_1-Unnamed_0
Genes (8): ACTRT3 CISH GAPDH GREB1 KCNF1 LONRF2 RASGRP1 RBBP8

Column: v1.xml-Table_2-Gene_Symbol
Genes (28): AGT ARHGAP26 CA12 CADM1 CISH DHRS2 ERICH3 GREB1 KCNF1 LONRF2 MGAT3 NPY1R NXNL2 OLFML3 PDGFRL PIPOX PKDCC PLAT PPP1R1A RASGRP1 RBBP8 RIMS4 RUBCNL SEZ6 SLC19A2 SLC7A2 SLC7A5 SLITRK4

Column: v1.xml-Table_3-Name
Genes (13): AGT BMAL1 CDC6 CISH DKC1 E2F1 E2F6 FKBP4 FOS MYBBP1A NOL6 NOP2 RBBP8
